Gene lists read by software from the paper's tables and supplementary files (Rummagene). Names were converted to human gene symbols, whatever the organism studied; row order is not kept.

Genes (161): FN1 ECM1 TGFBI KRT6A KRT9 FGB EFEMP1 AHSG LCAT KRT10 C4A HABP2 APOL1 C1S KNG1 FCGBP SERPINF1 ITIH4 IGFALS FGA C1QB PIGR PRG4 PLG MST1 CFHR1 F13A1 CPN1 ITIH1 CFHR5 HGFAC LPA APOC1 ITIH2 APCS F9 PROZ APOF C6 CD5L PI16 VTN C8B PROC LRG1 CNDP1 PON1 ALB C8A MBL2 ATRN APOA1 CLEC3B APOB ADIPOQ C3 MASP2 CFD C1RL APOA4 APOA2 GSN A2M SAA1 F13B CST3 CD14 APOC3 SHBG AGT HPR PZP FGG RBP4 APOD KLKB1 C1QC SERPING1 C1QA SAA2 CDH5 LUM APOM CFP GPX3 FCN2 KRT14 AZGP1 CP ITIH3 FBLN1 FCGR3A SERPINA1 F10 CFH TTR QSOX1 LGALS3BP C7 LBP CFHR2 APOE SERPINF2 HBB VWF C1R ACTB F5 AFM APOH SERPINA4 C9 CPN2 APOC4 PROS1 SERPINA5 SERPINA7 B2M AMBP F12 SERPINA6 SERPINA10 FETUB BTD PGLYRP2 HRG IGFBP3 MASP1 ORM2 PLTP CLU FCN3 GPLD1 C4BPB F2 C5 TF KRT1 C8G C4B F11 ORM1 CFHR3 KRT2 CRP CETP SERPIND1 GC C2 CFI FGL1 A1BG BCHE HPX SERPINC1 HP C4BPA CFB CPB2 SELENOP SERPINA3
Column: CNR2-7-e70024-s006.xlsx-Proteinsquantified-Table_S4_Number_of_proteins_quantified_by_LFQ_intensity_levels_in_this_study_categorized_by_patient_number_and_time_points; CNR2-7-e70024-s003.xlsx-Proteinsimputed-Table_S5_Number_of_proteins_quantified_by_imputed_LFQ_intensity_levels_in_this_study_categorized_by_patient_number_and_time_points; CNR2-7-e70024-s008.xlsx-Statstical_analysis-Significantly_expressed_proteins_resulting_from_the_comparison_of_fever_and_non-fever_samples_utilized_in_Figure_2D

Genes (148): CFHR2 AMBP APOF C3 PI16 HPR LRG1 CP APOH CFB AFM CFI FCGBP HP TGFBI ITIH1 F9 CDH5 IGFBP3 SAA2 FETUB APOA1 SAA1 CPB2 APOM ORM1 C5 GPLD1 A1BG LPA SERPINF2 EFEMP1 CLEC3B ITIH4 CFH KNG1 ORM2 C1R PROS1 FGB A2M C7 ALB AGT APOC3 PROC CPN1 CD5L APOC1 CD14 FN1 APOA4 C8G ADIPOQ ATRN C8B MBL2 CFHR3 C4A PON1 APOB C1S GSN FGA APOC4 APCS ACTB LCAT VWF C1QA PLG LUM C4BPB FGG PGLYRP2 F10 SHBG ITIH3 APOE C6 ECM1 MASP1 APOL1 FCN2 LBP FBLN1 C1QB CPN2 CNDP1 C4BPA TF PROZ PIGR KLKB1 SERPING1 AZGP1 C4B HRG VTN HGFAC CST3 SERPIND1 GC PZP C9 C8A F12 HBB CFP MASP2 F11 F2 SERPINF1 QSOX1 HABP2 B2M TTR APOD CFHR5 PRG4 BTD RBP4 CRP C2 SELENOP AHSG GPX3 F13B BCHE MST1 C1RL CFHR1 CETP PLTP SERPINC1 FCN3 FCGR3A F13A1 ITIH2 HPX C1QC LGALS3BP APOA2 CFD F5 CLU IGFALS FGL1
Column: CNR2-7-e70024-s002.xlsx-Coeffiecientofvarientanalysis-Unnamed_1

Paper: PMC11498059
